Paper: PMC11219492
Source: Rummagene, which extracts columns of genes from supplementary tables. Genes are given as human symbols even where the study used another organism, and not in the table's order.

Column: main.nxml-Table_1-Gene; mmc1.docx-0-Gene
Genes (19): AGO2, ARHGEF28, CCDC68, CLRN2, CRIP3, CTBP2, EYA4, GRB10, KLHDC7B, LMX1A, NID2, SYNJ2, TBC1D22B, TMEM207, TMEM213, TMPRSS9, TRIOBP, TUB, TYR
